Paper: PMC9272817
Source: Rummagene, which extracts columns of genes from supplementary tables. Genes are given as human symbols even where the study used another organism, and not in the table's order.

Column: peerj-10-13530-s003.xlsx-Sheet1-Unnamed_2
Caption: Figure 6B and Figure S2 dataset  Click here for additional data file
Genes (24): ACKR2, ARHGEF15, ATP5PF, BAG6, C2, C3, C4A, C5, C6, C6orf47, C7, CLIC1, DIO2, DIO3, F2, F3, F5, F7, F8, GPANK1, MAB21L3, MSH5, PRB3, UBA7
